Gene lists read by software from the paper's tables and supplementary files (Rummagene). Names were converted to human gene symbols, whatever the organism studied; row order is not kept.

Genes (6): BAG6 C6orf47 CLIC1 GPANK1 MSH5 PRB3
Column: materials-18-03107.nxml-Table_3-Surface

Paper: PMC12250727
